Paper: PMC5855619
Source: Rummagene, which extracts columns of genes from supplementary tables. Genes are given as human symbols even where the study used another organism, and not in the table's order.

Column: ijms-19-00397.nxml--Target_Genes
Caption: GIST. The overview of miRNAs and identified target genes in GIST is presented in **Table 2**  Deregulated miRNAs and their target genes in GISTETV1BCL2PDGFRAPTPN18FSCN1TWIST1CTSLANXA1KITKIT, AKT, BCL2BIRC5, KITPIK3C2A
Genes (10): CTSL PTPN18 PIK3C2A PDGFRA BCL2 KIT ETV1 ANXA1 FSCN1 TWIST1
